Gene lists read by software from the paper's tables and supplementary files (Rummagene). Names were converted to human gene symbols, whatever the organism studied; row order is not kept.

Genes (14): BCL9, BMPR2, CMKLR1, ESR1, FKBP4, FOXO1, KLF4, MAP3K9, PGRMC1, S1PR1, SMAD4, STAT3, TLR4, YAP1
Column: mmc1.docx-0-Target

Paper: PMC11938093
